Paper: PMC8190093
Gene lists read by software from the paper's tables and supplementary files (Rummagene). Names were converted to human gene symbols, whatever the organism studied; row order is not kept.

Column: 41413_2021_146_MOESM1_ESM.docx-0-Protein_name_1
Caption: were incubated with biotinylated serum protein samples from Tg2576 and WT controls (Supplementary Table **S1**)  Supplementary Information
Genes (27): GRN, IL7, TNFSF10, TNFSF12, SPARC, IL4, TGFB1, IL9, TNF, PF4, LTA, CCL2, CXCL9, IL5, VEGFA, IL31, IL6, CALCA, TREM1, MMP3, VEGFD, CCL17, CCL5, MMP9, TIMP1, IL3, LIF
